Paper: PMC2193097
Gene lists read by software from the paper's tables and supplementary files (Rummagene). Names were converted to human gene symbols, whatever the organism studied; row order is not kept.

Column: 001362.nxml--Receptor
Caption: lymphoid tissues 29 30 31, is coexpressed on virtually all circulating CXCR5+ T cells (**Table**)  Chemokine Receptor Profile on CXCR5+CD4+ T Cells in Blood and TonsilsCXCR3CXCR4CCR3CCR5CCR6CCR7
Genes (6): CCR3, CCR5, CCR6, CCR7, CXCR3, CXCR4
